Paper: PMC6538468
Gene lists read by software from the paper's tables and supplementary files (Rummagene). Names were converted to human gene symbols, whatever the organism studied; row order is not kept.

Column: HEP-70-532-s004.xlsx-Sheet1-Table_S4_RBP-target_network_based_on_integration_of_eCLIP-Seq_and_shRNA-Seq_datasets
Caption: Click here for additional data file
Genes (65): BUD13 TIA1 DDX3X XRN2 BCCIP SFPQ IGF2BP1 SRSF1 HNRNPK XPO5 RBM15 EIF3D LIN28B DDX6 SRSF9 HNRNPA1 PCBP2 SF3B4 SUPV3L1 DKC1 RBFOX2 UCHL5 IGF2BP3 LSM11 FKBP4 CSTF2T LARP7 EFTUD2 HNRNPUL1 FUBP3 LARP4 TRA2A PPIG DDX55 PTBP1 HNRNPM GTF2F1 SRSF7 QKI NKRF GRWD1 XRCC6 FAM120A SLTM CSTF2 ILF3 SF3A3 HNRNPC RO60 U2AF2 RPS5 DHX30 SND1 NCBP2 FASTKD4 SUB1 TAF15 HNRNPU SUGP2 U2AF1 FASTKD2 PRPF8 NOL12 GRSF1 SMNDC1

Column: HEP-70-532-s003.xlsx-Sheet1-Table_S3_The_RBP_gene_mutations_across_33_types_of_cancer; HEP-70-532-s003.xlsx-Sheet2-Mutation_frequency_of_RBPs
Caption: Click here for additional data file
Genes (1344): RRAGC CSTB IVNS1ABP RPL35A TRIM71 MAK16 TENT4B ANP32B TXNL4A C1orf52 SRRM3 ACTN4 L1TD1 MRPL54 NTPCR MRPL21 CALR NOP56 PPIL2 AGO1 TRMT2A RBM10 APOBEC3B SRP54 NOC2L MAGOH LGALS3 PTPN1 NELFE FASTKD5 PURG RPS8 STAU2 BST2 ZNF207 RBM14 RPUSD3 TFIP11 SF3A1 POLR2C EIF3H ZCRB1 PPIL3 RRP9 MAPRE1 DNM1 PPP2CA FARSA DDX52 NAA15 MTERF1 EIF4A2 DDX21 RPL10A EXOSC4 CMSS1 LBR LGTN SRP72 POLR1E UTP14A EXOSC2 EIF1AX TSEN34 MYBBP1A MYO5A RPS10 LSM6 RPL23 ZFP36L1 MCAT EIF3E TWF2 ZC3H13 CLNS1A DDX28 EIF4E2 POLR2K MRPL22 PRP4K TENT5A RNPS1 FAM133B RPL32 EIF4H CDC5L TFRC SAMD4A EIF2AK2 RBM26 CELF4 DHX35 SELENOH RBMX ERAL1 GOT2 PPIL1 LARP4B HADHB PRPF18 RBM19 EIF4G1 TSFM DARS1 RAN RPS23 SRSF8 ZC3H8 MRPL13 NSUN5 BCAS2 MRPL3 SLBP SSRP1 API5 EIF5A2 HSPA8 RBMY1B MBNL2 SNRNP35 VCP SRSF9 DHX32 VIRMA DIS3 AKAP8L PRRC2B DAZ2 MKRN2 RPL36 MEPCE RPS14 RBMXL1 ATP5F1A PTBP2 FRG1 RPS2 SNRPD2 PEG10 FLYWCH2 POP7 ZMAT5 FKBP3 RBM38 EPPK1 DHX9 ATP5F1C NDUFV3 RBM45 RACK1 PPP1R8 TES FUBP1 HNRNPR CCDC59 GEMIN8 PARP1 RPS20 TEX10 CIRBP SREK1 NONO UTP3 SECISBP2L RPS11 RBMY1J UBE2L3 RPL21 ZRANB2 PNPT1 MYH9 KHDRBS1 RPS27L HNRNPH3 UBC RRP12 DDX17 FTSJ3 PURB HSPA5 TIA1 ARCN1 PUS7 APEH TRA2A PSPC1 DDX55 MRPL37 ACIN1 NOM1 SLTM GRWD1 RRP15 UBTF UPF3B DHX33 ZNF326 APEX1 CAVIN1 SUPT5H GLRX3 DIAPH1 ELAPOR1 SCAF8 GTF2F1 BRDT PRPF4 PPIB DDX41 MRPS18C DNAJC8 YBX2 LSM14A SLX9 ZNF346 RPS5 CLTC TGS1 APOBEC3H JMJD6 GTF2F2 STRBP EIF4ENIF1 RPL27 IGF2BP1 ZCCHC8 GRB2 PABPC4 NACA2 TRIM28 EED LLPH TRIP6 CPEB4 SRSF11 CNOT4 ZC3H4 RBM22 CLASRP RBM20 DDX27 EIF4E SORBS2 HNRNPH1 THRAP3 EIF1 LUC7L2 HNRNPA2B1 LSM5 CLK1 IMMT PPIH CWC22 ESS2 BUD23 YWHAH CHD3 MTPAP DAZAP1 TRPT1 PUM1 SARNP PCDHGA9 RPL27A EEF1G HERC5 MRPL41 EDF1 RBM12 NCBP1 SDAD1 PSMC1 FBRSL1 RPL7L1 CWC25 FNDC3B CPNE3 HSD17B10 DDX49 PTCD2 ALYREF LSM4 CDC42EP4 PKM UTP11 PWP2 SRRM1 RPL29 SNRNP70 RBBP6 DIMT1 LARP7 PSIP1 SPTAN1 SNTB2 HNRNPD MACF1 CPEB2 HNRNPA1L2 RPF2 UTP20 RBM11 GSPT2 DKC1 DYNC1H1 SMU1 NPM3 ETF1 DNAJC17 IGF2BP3 UTP15 ADAR ZNF385A TSLIG3B KMT2C MRPL44 ZBTB11 LRRC59 RBM3 H1-10 NOP9 HEATR6 CCDC9 FAM120C PTCD3 USP39 LSM3 NOP2 PTBP3 ADK HSPG2 MKI67 NUCKS1 FXR2 MRPS21 PCSK9 LIN28B HMGN5 DMGDH RBMY1A1 STRAP MRPL10 RPS27 RPL7A SLU7 RIMS1 ZNF106 PNO1 RPF1 FASTKD4 RPP25L CACTIN CCDC9B RC3H2 ABT1 RPS15A RCC2 SBDS H4C8 USP10 LYAR TPD52L2 SRRT SF3B6 CRKL NOP16 UBE2I CFAP65 HNRNPDL CWC27 CSRP1 PUM3 HSPB1 RPSA NMD3 HMGB2 RBFOX1 RSRC1 RBM6 MRPL27 CPSF2 FUBP3 SRPK1 CPSF4 EIF1B POLR2D ELAVL1 UCHL5 MANF MRPS31 ELAC2 SUMO1 SRP19 CTNNBL1 TTF2 ZC3H14 U2AF1 SRSF2 SNRNP27 URB2 CDKN2A SCAF1 SUCLG1 PRPF31 HSPA1B TSNAX RBM41 SEC61B UBE2N ESF1 PTRH1 NME1 TRMT1L NAP1L1 EIF3A IFIT2 HSP90AB1 P4HB RPS4X NGRN DAZ4 HSPA1L SSBP3 SRPK3 SNRPA C12orf43 POLR2G CTNNA1 PCF11 TCEA1 HNRNPH2 ZFR CCDC12 WT1 RPN1 NOL8 RALY SNRPF CCDC86 IFI16 PUS1 HARS2 CDK11B PDCD7 PPP2R1A MKRN1 MRPS12 MBNL1 RBMS3 FASTKD2 HNRNPK ZNF579 UTP6 PTCD1 ZYX WDR25 DYNC1LI1 RSRC2 SRPK2 ZCCHC7 LARP1 SF3A2 RPS3A RBM34 OLA1 ARL6IP4 PPIA HEATR1 RSL1D1 AATF MRPS11 CPSF1 COA6 RBM42 SNRPD3 MRPL43 KHDRBS3 ABCF1 CCDC47 TXN FLNB DROSHA GPATCH8 TARDBP HNRNPAB TSEN54 STXBP1 MRPL1 SNRPC PPIG EIF3D SCAF11 XPO5 NOL11 FBLL1 CHTOP FIP1L1 XPO1 TPT1 CSTF3 RPS15 MRM1 CCDC124 U2SURP CPEB1 RTCA CPSF7 YJU2 S100A16 MTO1 IGF2BP2 EIF2S1 GRN LAS1L DUT MRPS35 KIF1C PRRC2A PRKRA SND1 MAP3K20 HEXIM1 SPTBN1 DHX57 RPS9 CHLSN NMT1 HDLBP RPS18 PELP1 CKAP4 NBPF10 SEC61A1 ANXA11 RBM39 ADARB1 GFM1 RARS2 BICC1 RIDA TNPO1 AKAP1 LSM7 GNL3 RBMY1D ATXN2L CNBP EMG1 SPATS2L THOC5 TRIM56 RPL5 DDX31 FSCN1 RPL19 PPIL4 PPP1R9B RPL11 POLR2L ZCCHC9 KPNB1 TBL3 ZFC3H1 YARS1 MRPS26 ZRSR2 SMNDC1 PTBP1 ZFP36 HNRNPCL1 PAPOLA NIP7 SLC3A2 KCTD12 KRT18 RTF1 RPL22L1 BTF3 C1QBP ZMAT3 PABPN1 MRPL11 LIN28A RBM24 HMGCS2 MTDH DHX16 DDX18 POU5F1 PES1 UNK RTN4 EXOSC9 HLA-A NUFIP2 RBPMS DNTTIP2 PEF1 ISG20L2 DDX54 FAM50A WDR33 SECISBP2 YBX1 NSRP1 RBPMS2 COL14A1 FNDC3A ADD1 BZW1 NUDT16L1 FASTKD1 ELAVL4 HELZ2 SCG3 R3HDM1 SNRNP48 PPP1CC HMGB1 EIF4B ZC3H18 SPEN RBM12B NOVA2 DAP3 RPL15 MRPL14 MDN1 RPLP0 ZCCHC17 LSM2 DSP SLC25A5 SRRM2 REPIN1 SUMO2 G3BP2 YLPM1 RPL10 RRP7A UTP4 CHD2 YTHDF1 RPS19BP1 NOL10 EIF2S2 PRPF3 NCBP3 MRPS23 GPX4 DHX38 DHX30 USP36 PRR3 DDX23 ZC3H15 DHX8 RBMY1F UBFD1 RPP25 EXOSC6 DDX24 RBM5 C2orf15 CELF5 HNRNPA3 ZNF768 TASOR TPR EEF1A1 RDX PQBP1 OTUD4 SNRPN PDAP1 TCERG1 PHF5A PPAN-P2RY11 MBNL3 AEN SEC23IP LRPPRC LRRC47 RPS28 RBM28 PPWD1 NHP2 HMGB3 SPOUT1 RPL37A U2AF2 PPIE ISY1 PRPF40A POLR1F CDK13 SRP14 ANXA7 PRPF6 RPS27A PAPOLB REXO4 XRN1 MRPL19 NUP42 YWHAG CD2BP2 SRSF3 CCT6A GEMIN7 NSUN2 UBAP2L BAG4 NOVA1 H1-3 SYNE1 SUB1 GTF2E2 RPL26 RBM8A PABPC1 NUMA1 APOBEC3C RTCB CASC3 UBA1 RBM7 HSPA9 UBAP2 MTCL1 SUGP2 MAGOHB IPO5 DDX6 TRMT1 DUSP14 MRPL15 PCDH20 RBMX2 H1-4 PFN1 PRPF38B ALG13 CHERP SUPT16H GEMIN6 G3BP1 HNRNPU H1-2 XRN2 PDIA3 SF3B4 NOLC1 TRA2B NOL7 MRPS9 CPEB3 DDX20 ACTB WDR36 DDX1 RPL14 SAFB UBE2O SF3B1 EBNA1BP2 ACAA2 TCP1 NOL6 PPP4R2 CSDE1 CEBPZ SUPT6H GPATCH1 RNPC3 PYM1 POLR2H TNRC6A KHSRP ESRP2 ERH TSLIG3A ZC3H7B MRPL28 CPSF3 PAXBP1 RPL36A SARS2 ZNF593 NOMO2 POLR2J LUC7L RPL18A ENO1 FAU GAR1 CCAR1 SNRPB2 QKI NOMO1 SF3A3 SRSF4 HNRNPUL2 NIFK HSPE1 TFB1M STIP1 SART3 HNRNPL MRPS15 CGGBP1 RPS7 EXOSC10 NUSAP1 BYSL BCLAF1 PPRC1 RPS6 XRCC5 TACO1 HNRNPA1 GRSF1 ASS1 YARS2 FXR1 ALKBH5 POP1 PRPF38A SSR1 RBM15 SF1 HMG20B POLR2E PLEC TSR1 SNW1 NFX1 CIRSR PABPC3 NVL PRKDC POLR2B ENOX1 CS RPL7 SERPINH1 GOLGB1 LSM10 HNRNPC RPL30 ZMAT2 PCBP1 ZNHIT6 UTP18 MTHFSD RPL4 PRPF39 ALDOA SF3B3 MDH2 SNRPA1 HSP90B1 AGO3 ANXA2 PHAX DDX3X CCAR2 POLR2A NOMO3 DDX50 MRPS7 METTL16 GSPT1 MATR3 MEX3A NPM1 ANKHD1 TFAM HNRNPM LSM1 KNOP1 RBM25 HDAC2 NLRP11 OASL CELF1 RBFOX2 RPS12 IBA57 CWC15 SMC1A PRPF19 NCOA5 PRMT1 PSMD4 MEX3C SRSF1 CLK3 DCN TRMT6 ZNF638 DHX36 IMP3 PRMT7 PKN2 RRP1 PARN CSTF2 TAGLN2 RAVER1 MRPL32 MSI1 TRNAU1AP NKAP ZFP36L2 C11orf68 RPL22 THOC1 FASN NOP53 HTATSF1 DDX47 EIF3G YBX3 SRPRA SFSWAP UTP14C FBL SCNM1 TRMT10C ZC3H10 YTHDC2 PABPC4L HNRNPLL DCAF13 SURF6 WDR43 MRTO4 HNRNPF MRPS30 NAT10 IMP4 FLNA SMN1 ACTN1 MRPL20 PUF60 SART1 TAF15 NOP58 ARF1 SREK1IP1 GNL2 RPS17 PARP12 TRIM25 A1CF CISD2 PRPF8 TSEN2 RPUSD2 MRPS5 HNRNPA0 RBM27 MRPS14 SUGP1 UBE2D1 SRFBP1 INTS6 TNRC6B AKAP17A C4BPA MRPL4 RP9 WTAP MRPL45 URB1 SF3B2 BOP1 EEF2 GCN1 UTP23 NKRF SAFB2 KRI1 MOV10 FARSB FDPS PATL1 DHX34 YTHDF3 CCT4 GDI2 THOC3 AHNAK HOXB6 RPL31 SRSF7 SCAF4 TXNL4B SLIRP RBM15B PURA AKAP8 MRPS24 TOP2A RCC1L CLK2 BZW2 ZNFX1 USO1 DDX51 YTHDC1 RBMY1E TRMT10A RPGR DDX39A ASCC3 NOL3 CCT3 HLTF RPL12 PCBP3 BUD31 SNIP1 SF3B5 UTP25 RPL24 CLP1 NAP1L4 ZNF138 RPS25 TDRD3 IFIT5 MTIF2 FMR1 SNRPB EIF5B PNN POLR2I UPF1 BRIX1 NOSIP SNRNP40 TIAL1 SLC25A11 BCCIP ZC3H7A LTA4H H1-0 SMG1 ELAVL2 TUT7 RPS24 TUT4 SPATS2 BMS1 TRUB2 WBP11 SON RPS13 RPS3 ROCK2 HELZ SEC63 CELF3 LRP1 ZC3H11A SRRM4 ATXN2 MEX3D NCBP2 ANKRD17 TUBB SERBP1 CANX PUM2 U2AF1L4 WDR6 SSB PABPC5 PDIA4 TOP3B CELF2 DHX29 EIF4G2 PDIA6 STAU1 FKBP4 SURF2 CNN3 ECH1 DDX42 GIGYF2 GTPBP1 GNL3L USB1 PPAN C1orf35 SFPQ CAST ZNF598 TFB2M RPS21 RBM4 PPP1R10 CSNK1E RBM4B WDR77 DEK RPL35 THOC6 PHF6 RPS16 GEMIN5 ALDH18A1 RAMAC EZR SRSF12 DDX5 SYF2 R3HDM2 DZIP3 ZCCHC24 CRNKL1 NOP14 EIF4A1 PEBP1 SRSF5 KTN1 PDCD11 SNRNP25 SNRPE PA2G4 KRR1 PPHLN1 DDX56 EIF3C RRP36 HSPD1 DNAJC2 PAK1IP1 HSPA1A RPP30 ADARB2 PNISR TEFM ILF3 MTREX ZCCHC3 CFAP20 TCF25 MRPL2 YTHDF2 FUS RBM33 KYAT3 AFF2 MRPS27 NQO1 ZC3HAV1 LSM14B C14orf93 MPHOSPH10 ZNF622 NUDT21 MARK2 DNAJC21 SNU13 DCD WDR3 XRCC6 HDGF CDK12 WDR46 CSTF2T RBMS2 SLC16A3 TMA16 RPL13 NOC3L TUT1 ALDH6A1 MEX3B RPL28 FAM32A RALYL NOA1 MFAP1 LSG1 GTPBP4 RBFOX3 RTRAF RPL6 FSAF1 SRSF6 MYO18A YWHAZ KPNA2 CELF6 C19orf47 PWP1 ESRP1 CORO1A TNS1 MSI2 SUPV3L1 EIF3L CSTF1 AQR DDX10 EWSR1 EXOSC1 CNOT1 RRBP1 SNRPD1 EIF4G3 EIF5A SRSF10 RPS19 NASP MRPL39 MECP2 TBL2 NAA38 MAZ CHCHD1 FAM120A RBMS1 ELAVL3 PPARGC1A ILF2 RPS26 BUD13 TPI1 PLRG1 MRPS28 RC3H1 JUN RRS1 GPATCH4 RBM47 RPL3 PRMT5 HNRNPUL1 DIDO1 HSP90AA1 LARP4 WBP4 H1-5 RBM46 TBCA CDC40 FASTK DBR1 SAMSN1 NSA2 MRPL42 TCOF1 NUCLEOLIN PRPF40B MRM3 TCF20 NOL12 APOBEC3F RADX SSBP1 RPL23A WDR75 PRRC2C SNRPG TOP1 HK2 RPL17 METAP2 DHX15 EIF5 CLK4 LGALS1 KHDRBS2 DAZ1 ANP32A EIF4A3 DAZ3 THUMPD1 LARP1B PRDX1 XIRP1 POLDIP3 ERI3 MRPL40 FYTTD1 DUS3L S100A4 CPSF6 RRP1B RPL13A RPL8 HUWE1 THOC2 DUSP11 PCBP4 SNRNP200 DDX46 NAF1 ARHGEF1 SYNCRIP RPUSD4 SAP18 RAVER2 MRPL9 THOC7 TUFM GANAB POLR2F AGO2 EFTUD2 TRAP1 PCBP2 CAPRIN1 FCF1 FASTKD3 YWHAE NXF1 RRP8 XAB2 POLRMT GTPBP10 RBM17 RBM23 MAP4 WDR83 PIN4 MYOD1 NOC4L POLR1G SRP68 HMGN2 EIF3CL NGDN SAMD4B CCDC137 MYEF2 LUC7L3
